Gene lists read by software from the paper's tables and supplementary files (Rummagene). Names were converted to human gene symbols, whatever the organism studied; row order is not kept.

Genes (1321): AASDHPPT ABCB10 ABCB6 ABCD4 ABHD11 ABR ABRAXAS1 ACKR3 ACOT2 ACOX1 ACP6 ACSBG1 ACSL3 ACSM3 ACSS2 ACTMAP ACTR8 ADAM17 ADAM28 ADAM9 ADARB1 ADCK1 ADCK5 ADORA2B AEBP1 AFAP1L2 AGAP2 AGER AGGF1 AGO3 AGPAT1 AHI1 AIFM1 AKAP9 ALDH4A1 ALG11 ALOX5 AMACR AMMECR1 AMN1 AMOT AMPD3 ANAPC10 ANK1 ANK2 ANK3 ANKRD16 ANKRD17 ANKRD22 ANKRD37 ANKRD50 ANKRD54 ANO9 AP1AR APOL1 APOL2 APOL6 AQP1 AQP3 ARAP1 ARAP2 ARFRP1 ARHGAP12 ARHGAP31 ARHGAP32 ARHGEF7 ARID2 ARID5A ARL11 ARL17A ARL6IP4 ARMCX2 ARMCX5 ARRDC4 ARSB ARSD ASAP2 ASB7 ASCC3 ASL ASPSCR1 ASRGL1 ATAD2 ATAT1 ATE1 ATF1 ATF2 ATG12 ATL1 ATL2 ATP11C ATP23 ATP2C1 ATP7A ATP7B ATP9B ATR ATRN ATRX AURKA AURKB AVIL B3GLCT BAD BAG1 BAHD1 BAMBI BANF1 BATF2 BBS10 BCAT1 BCKDHB BCL11A BCLAF3 BEX3 BGLAP BICD2 BIK BLOC1S2 BMP1 BMP2K BMPR2 BNIPL BOD1L1 BOLA1 BPHL BPTF BRAF BRCC3 BRD4 BRI3BP BRWD1 C10orf88 C11orf24 C17orf75 C19orf12 C1GALT1 C1orf116 C1orf159 C1orf21 C1orf54 C1orf56 C2CD2L C3orf18 C3orf38 C5orf24 C6orf47 C6orf89 C8orf58 C9orf40 C9orf72 C9orf85 CAAP1 CACNA1E CACUL1 CADM1 CALN1 CAMTA1 CAMTA2 CAPN12 CASD1 CASK CASP8 CASS4 CATSPER2 CBFA2T2 CBR1 CBR3 CC2D1A CC2D1B CCDC112 CCDC120 CCDC126 CCDC24 CCDC34 CCDC50 CCDC71 CCNG2 CCNH CCNJL CCNYL1 CCR9 CCT4 CCT6B CCT8L2 CD163 CD1C CD22 CD2AP CD52 CD59 CD70 CDAN1 CDC14B CDC7 CDCA5 CDCA7 CDK5RAP1 CDK5RAP3 CDKAL1 CDKL1 CDV3 CELSR3 CENPC CENPL CEP290 CEP41 CEP43 CEP76 CEP83 CERS4 CFAP161 CFAP57 CFH CGAS CHCHD1 CHD6 CHD7 CHN2 CHRNB1 CHTF18 CKAP2 CLASP2 CLCC1 CLDN15 CLDN23 CLDND2 CLEC1A CLEC3B CLIC5 CLIP4 CLMB CLN8 CLTCL1 CNNM4 CNOT7 CNTNAP1 COA7 COA8 COBLL1 COCH COG5 COG6 COG7 COG8 COLGALT2 CPNE5 CPNE8 CR1 CRACR2B CRNKL1 CRYBB2 CRYZL1 CSAD CSNK1G1 CSNK2A1 CSNK2A3 CSTF3 CTBP1 CTBP2 CTIF CTNNAL1 CTSF CTSK CUL4B CXCL14 CXCL5 CXCL8 CYB5D2 CYP2S1 DAAM1 DACH1 DBR1 DCAF1 DCANP1 DCBLD1 DCLRE1B DCP1B DCPH1 DCTN3 DCUN1D2 DDI2 DDX19A DDX42 DDX51 DDX6 DEAF1 DEDD DENND2C DEPDC5 DFFA DGKD DHCR7 DHDH DHODH DHX35 DIP2A DIP2C DIS3 DLAT DLG2 DLK2 DMAC2L DNAAF19 DNAAF9 DNAJB14 DNAJC21 DNAJC25 DNAJC3 DNASE1 DNHD1 DNM3 DNMT3A DOCK7 DOCK9 DOK2 DOK4 DOP1A DPH2 DPH7 DPP3 DTWD1 DTX1 DTYMK DUS4L EARS2 EBAG9 EBF1 EDAR EDN1 EED EEF1B2 EFHB EFHC1 EID3 EIF2AK3 EIF4EBP1 EIF4H EIF5 EIF5A2 ELL2 ELMOD2 ELP5 EMC1 EMC9 EMP1 ENC1 ENKUR ENOX2 ENPP4 ENTPD5 EPAS1 EPB41 EPB41L5 EPHA4 EPHB4 ERCC1 ERN1 ETNK1 EVI2A EXD2 EXO5 EXOC5 EXTL2 FAABTP FAAH FADS1 FAF1 FAM135B FAM167A FAM199X FAM209B FAM241A FAM241B FAM78A FAM91A1 FANCD2 FAR1 FASTKD1 FASTKD2 FASTKD3 FBN2 FBRS FBXO11 FBXO22 FBXO3 FBXO32 FBXW9 FCAR FCGR1A FCHO2 FEM1B FGD2 FGF6 FHL1 FHL2 FIP1L1 FIRRM FKBP14 FKBP2 FKBPL FKRP FLCN FLT4 FMO4 FMO5 FNBP1L FOLR2 FOSB FSD1L FSTL1 FUBP1 FUZ FXR2 FXYD6 G2E3 GABPB2 GALE GALNT10 GCAT GCC2 GCNT1 GEMIN5 GEMIN6 GEMIN8 GET3 GFPT1 GGA1 GGCT GIPC1 GLB1L GLRX2 GLT8D1 GLUL GNB4 GNB5 GNPNAT1 GOLGA4 GOLGA7 GOLGA7B GOLM2 GORAB GPAM GPANK1 GPATCH2 GPHN GPR160 GPR180 GPR19 GPR27 GPRIN3 GPT2 GRAMD1C GRM2 GSTM4 GTF2H3 GTF2IRD2B GTPBP3 GTPBP8 GUF1 H2AC8 H3C13 H4C12 HACD3 HAUS8 HBS1L HCFC2 HEATR3 HECW2 HEMK1 HERC4 HES6 HEXA HEY1 HIKESHI HINFP HINT3 HIP1R HLTF HMBS HMG20B HNRNPF HNRNPU HOMER3 HOOK2 HOOK3 HPS4 HPS5 HSPA4 HTR3B HYAL3 HYPK IBA57 ICAM1 ICE2 IFT172 IFT57 IFT74 IFT88 IGF2BP3 IGSF9B IKZF5 IL11RA IL17RC IL1RAP IL23A IL4R IL5RA IL6ST ILF3 ILRUN IMMP1L IMMP2L IMPA1 INF2 ING3 ING5 INKA2 INO80 INPP4A INTS7 IPO5 IRAG1 IRAK1BP1 IRX3 ISYNA1 ITGAV ITPKC ITPRID2 JADE3 JMY KANK2 KAT6B KCMF1 KCNE3 KCNJ15 KCNK12 KCNRG KCTD2 KCTD6 KCTD7 KCTD9 KDM4C KDM5C KGD4 KHDRBS1 KHK KISS1R KLC1 KLHDC1 KLHL17 KLHL26 KPTN KRABD4 KRT75 L2HGDH LACTB2 LAMC1 LANCL2 LAPTM4B LARS2 LATS2 LCAT LDB1 LETM1 LGALSL LIMA1 LIN7A LMF1 LMTK2 LNX2 LOC400499 LRFN3 LRIF1 LRIG2 LRP1 LRP8 LRRC23 LRRC37A LRRC45 LRRC51 LSM12 LSP1 LSS LUC7L LUC7L2 LYRM7 LZTFL1 MACIR MAF MAFG MAP3K20 MAP3K9 MAPK1 MAPK7 MAPKAP1 MAPKAPK5 MAPKBP1 MATK MAVS MAX MB21D2 MBIP MCAT MCM2 MCPH1 MCRIP2 MDFIC MEAF6 MED15 MED23 MED27 MED7 MED8 MEF2A MEIS1 METRNL METTL18 METTL2B METTL4 MFAP4 MIMS1 MIPEP MMACHC MNAT1 MOB3C MON1A MORC3 MOSPD1 MPHOSPH9 MPLKIP MPO MPP7 MPST MPZL1 MRE11 MRFAP1L1 MRPL35 MRPL40 MRPL42 MRPS12 MRPS33 MRPS34 MRTO4 MSH5 MSI2 MSRB3 MSS51 MTFR1 MTG1 MTG2 MTHFD1 MTHFD1L MTNAP1 MUSTN1 MVD MVK MXRA7 MYCBP MYL5 MYLK MYLK2 N4BP2 NAA15 NAA30 NAA35 NAA40 NAIF1 NBR1 NCAPD3 NCAPH2 NCKAP1 NCOR1 NCR1 NCR3LG1 NDFIP2 NDRG2 NDUFAF1 NDUFAF4 NDUFAF6 NDUFAF7 NDUFS1 NECTIN2 NECTIN3 NEDD4L NEK6 NENF NEU4 NF1 NFATC1 NFATC2IP NFE2L3 NFIA NFIC NFKBIB NHLRC2 NIPA2 NKAP NMB NME7 NMNAT1 NOLC1 NOMO2 NOPCHAP1 NOTCH2 NOTCH4 NOXA1 NPEPPS NPHP4 NQO1 NR1D2 NR3C2 NR4A2 NRAS NSMCE2 NSUN3 NT5E NTSR1 NUBPL NUDCD2 NUMA1 NUP188 NUP35 NUP50 NUP98 NUSAP1 NXNL1 NXT2 OAS2 OCRL ODF2 ODF2L OGDH OPA3 OPRL1 OR56B1 ORAI2 ORC4 OSBPL1A OSER1 OTOF OTUD6B OTX1 OXSM P4HTM PABIR3 PADI2 PAIP2 PALD1 PALLD PALS1 PANK3 PANX1 PAOX PAPOLG PAPSS2 PARM1 PARP15 PARP16 PATJ PCGF5 PCLAF PCNX2 PDE4D PDGFC PDGFD PDIA5 PDK1 PDS5B PDSS1 PEX16 PEX7 PFDN6 PFKFB2 PFN2 PGBD3 PGM2L1 PHACTR1 PHETA1 PHF12 PHF14 PHF2 PHLPP1 PHLPP2 PHOSPHO2 PI4K2A PI4K2B PIBF1 PIGK PIGO PIK3R5 PILRB PIN4 PIP5K1B PKD1 PKD2 PKP4 PLA2G4A PLCB1 PLD1 PLD3 PLEKHA3 PLEKHA5 PLEKHG2 PLEKHJ1 PLGLB2 PLK3 PLOD3 PLPP1 PLSCR3 PLTP PLXNA1 PLXNB2 PMEPA1 PMP22 PNPT1 POFUT4 POLH POLR1B POLR1F POLR2J POMT2 PON2 POP1 POPDC2 POU5F1 PPARA PPARGC1B PPCDC PPFIBP1 PPIF PPP1R8 PPP2R1B PPP2R2D PPP2R5C PPWD1 PRC1 PRCC PRICKLE1 PRKCE PRKD3 PRMT1 PRMT3 PRP4K PRR13 PRR7 PRRG4 PRXL2A PRXL2C PSMD11 PSMD3 PTCH1 PTER PTGS1 PTPN18 PTPN2 PTPN7 PTPRA PTPRO PTS PTTG1 PUS7 PUS7L PVALB PVR PWP2 PXMP2 PXYLP1 PYGM QRICH1 QTRT2 RAB11B RAB18 RAB28 RAB36 RAB38 RAB43 RABL2A RABL2B RABL3 RAD17 RAD51C RAD51D RADX RAI1 RALGDS RALGPS2 RAP1A RAPH1 RASGRP4 RASIP1 RASL11A RASSF3 RASSF4 RB1 RBAK RBBP6 RBBP9 RBL1 RBM3 RBM33 RBM39 RBMS1 RBPJ RCC1 RCHY1 RCL1 RDH10 RDH16 RDX RECK RECQL5 RELL2 REPS1 REV3L RFC2 RFNG RFX3 RFX7 RHBDD3 RHOBTB3 RIF1 RIN1 RINT1 RIPOR3 RMI1 RNASE1 RNF111 RNF157 RNF169 RNF19A RNF8 RNFT2 RNLS RNPC3 ROCK1 RPA4 RPL26L1 RPL29 RPL32 RPL34 RPP14 RPP25 RPP25L RPP38 RPS15 RPS19BP1 RPS6KC1 RRAS2 RRP15 RTF1 RTL10 RTN2 RUFY3 RWDD2A S100PBP S1PR3 SAMD1 SAMHD1 SAPCD2 SART1 SASH1 SBNO1 SCAMP1 SCARF1 SCD SCLY SCML4 SCOC SCP2 SDC2 SDCCAG8 SDR39U1 SEC22C SEC23A SEC24B SEC31A SEC61A2 SECTM1 SEL1L SELENOH SELENOS SENP5 SERAC1 SERPINH1 SERTAD3 SESN2 SETD4 SFR1 SFXN4 SFXN5 SGMS1 SH2D3A SH2D3C SH3BP4 SHOX2 SHPRH SIAE SIRAL1 SKI SKP2 SLC10A7 SLC15A2 SLC16A10 SLC22A23 SLC25A13 SLC25A16 SLC25A17 SLC25A24 SLC25A29 SLC25A3 SLC25A36 SLC25A4 SLC26A8 SLC27A5 SLC2A5 SLC2A9 SLC30A4 SLC35A2 SLC35D4 SLC35E2B SLC35F2 SLC39A10 SLC39A6 SLC49A3 SLC4A7 SLC4A8 SLC5A3 SLC67A2 SLC8A3 SLF1 SLFN13 SLITRK4 SMAD2 SMIM11 SMPDL3B SMURF1 SNRNP48 SNX15 SNX16 SNX20 SNX22 SNX33 SOCS1 SOCS2 SOCS3 SOCS4 SOS1 SOWAHC SOX4 SPAG16 SPAG5 SPARC SPATA7 SPATS2 SPCS3 SPDL1 SPG7 SPIN1 SPN SPON2 SPPL2B SPRED1 SPRTN SPRY1 SRSF10 SSPN ST3GAL1 ST7L STAM STARD8 STAU1 STAU2 STEAP3 STK24 STK38L STRBP STX16 SUCLA2 SULT1B1 SUMO4 SURF6 SYNE2 SYNGR1 SYT15 TAB1 TAB3 TAF1 TAF1B TAF1L TAF9B TAL1 TAP2 TARS3 TAS2R10 TASL TBC1D1 TBC1D3 TBC1D3C TBCCD1 TBCEL TBKBP1 TCEA2 TCF20 TCF7L2 TCIRG1 TCP11L2 TDRD9 TERF1 TEX30 TFPI TGFBR1 THBD THEM4 THNSL1 THRAP3 THUMPD3 TIAM1 TICAM1 TIFA TIGD2 TIGD7 TJP2 TK1 TLE5 TM2D3 TMCO4 TMEM106A TMEM107 TMEM129 TMEM144 TMEM156 TMEM165 TMEM169 TMEM177 TMEM18 TMEM38B TMEM64 TMEM70 TMLHE TMOD3 TMOD4 TMPO TMTC4 TNFRSF12A TNFRSF17 TNFRSF21 TNFRSF9 TNK2 TOE1 TOP1MT TOP3A TP53 TPCN1 TPM2 TPMT TPRN TPST2 TRAF3 TRAF3IP2 TRAF6 TRAPPC10 TRAPPC2 TRIM10 TRIM14 TRIM41 TRIM46 TRIM5 TRIM6 TRIM65 TRIM69 TRIM9 TRIOBP TRMT10B TRMT61A TRNT1 TRPS1 TRPV4 TSC1 TSPAN2 TSPAN32 TSPYL2 TTLL3 TUBG1 TUBGCP5 TXNL4A TYMS UAP1L1 UBE2C UBE2D2 UBE2E3 UBE2H UBE2L3 UBE2T UBE2V1 UBE2Z UBFD1 UBOX5 UBR1 UCK2 UCP3 UEVLD UFD1 UHRF1 UNC119 UPF2 UPK1B URB2 USP13 USP19 USP2 USP32 USP37 USP46 UST VAMP1 VAMP2 VAPB VASP VDR VILL VIRMA VPS16 VPS50 VPS53 VPS54 VRK2 WASHC2C WDR24 WDR4 WDR43 WDR44 WDR47 WEE1 WFS1 WLS WNK1 WNT10A WNT10B WRN WWOX WWP2 YIPF5 YTHDC2 YWHAE ZAP70 ZBTB16 ZBTB5 ZC3H14 ZCCHC24 ZCCHC8 ZDHHC13 ZDHHC2 ZFTRAF1 ZFX ZHX3 ZIK1 ZMAT1 ZNF10 ZNF121 ZNF124 ZNF169 ZNF174 ZNF177 ZNF184 ZNF195 ZNF202 ZNF23 ZNF230 ZNF235 ZNF236 ZNF239 ZNF24 ZNF274 ZNF28 ZNF280D ZNF3 ZNF32 ZNF322 ZNF326 ZNF333 ZNF33A ZNF345 ZNF383 ZNF397 ZNF41 ZNF417 ZNF429 ZNF430 ZNF431 ZNF484 ZNF485 ZNF503 ZNF510 ZNF517 ZNF525 ZNF532 ZNF549 ZNF563 ZNF574 ZNF592 ZNF616 ZNF626 ZNF629 ZNF644 ZNF652 ZNF655 ZNF669 ZNF687 ZNF699 ZNF706 ZNF707 ZNF75D ZNF77 ZNF775 ZNF785 ZNF799 ZNF823 ZNF875 ZNHIT2 ZSCAN25
Column: pone.0005157.s001.xls-GlobinsupplementalONE_csv-Gene_Symbol
Caption: a statistically significant difference between the distributions of pre- and post-globin reduction adjusted p-values (**Table S1**)  (0.52 MB XLS)  Click here for additional data file

Paper: PMC2668177
